Gene lists read by software from the paper's tables and supplementary files (Rummagene). Names were converted to human gene symbols, whatever the organism studied; row order is not kept.

Genes (258): RAB4B, TAGLN2, PDLIM4, UQCRB, TMEM179B, AKAP13, PLPBP, NDUFA5, SNAP29, ZWILCH, GSTK1, PMM1, PDE1C, COMMD10, COXFA4, TMT1A, LPP, OXR1, FBN1, BRD9, LTBP1, RCN1, NDUFC2, ALPL, GSN, RPSA, THSD4, DHFR, SMIM12, RCBTB1, RAB3B, RMDN1, ECI1, SLC4A7, STON1, AXL, ABCA6, SSB, PDLIM1, SLC7A5, HK2, P4HA2, SMURF2, MAP2K3, CST3, HSPG2, NID2, NOSIP, KIF12, CPD, NDEL1, CCN1, FOXO3, COX7A1, RECK, TM4SF1, PHGDH, DCUN1D3, TUT7, ATG12, NDUFV2, MTA2, ABHD11, RBPJ, FIS1, CMC2, RBMX, DAB2, AOX1, CCS, ITGA11, ZCRB1, LTF, ZNF706, SH3D19, CNEP1R1, DLC1, AK2, P4HA1, ENAH, ARPC3, COA3, UROD, NDUFS6, GLUL, MT-CO1, PPIL1, KRT9, NKX1-2, SH2D4A, R3HCC1, ANXA7, NDUFB1, ARFIP1, UBE2N, ANXA2, SPR, PPT1, FBLN5, LASP1, SLC7A11, RRP9, NR3C1, COL11A2, SLC1A5, FKBP5, RHOBTB3, TRIM56, HS1BP3, ALCAM, NDUFV3, MRPL49, ITIH3, COL5A1, EPS8, COL3A1, VTN, DAAM2, HSPH1, CCBE1, NEXN, ELN, ORAI1, SSRP1, PPP1R13L, P4HTM, MAOA, PHB1, HLA-E, ASNS, CTHRC1, ARHGAP18, COL11A1, SLC6A6, ANPEP, S100A13, GJA1, XPR1, GPC6, UTP11, SH3BGRL, BCL10, CD99, MGMT, VPS72, RND3, ANKRD31, SRSF6, KRT1, NUDCD2, MPHOSPH10, CSTB, FRMPD1, CXCL12, TMOD3, TMEM106A, DCTN3, NT5DC3, USP53, CIRBP, LRP10, BOD1L1, F2, PSAT1, RBMS2, PTGIS, PPP1R14B, PLPP3, IGFBP3, FBLN1, COA7, COL1A2, TRMT1L, MFAP3, KRT72, KHSRP, GABPA, COX7A2, IRS2, ATP5ME, SMIM7, EEF1E1, NAPG, ANKS1A, SNAPIN, MPST, NAF1, S100A10, AHSG, GAS1, A2M, PXN, CACYBP, SLC7A1, VPS25, S100A11, PPIC, DDT, TRMT112, ATRN, IGF2BP2, NEFM, CLPP, UBL4A, COL1A1, AAMDC, CPM, VANGL1, PFDN2, TANC2, SELENOF, FBN2, DNAJA1, HNMT, ZMYND8, MAVS, MTHFD2, PLPP1, TMEM115, LGALS3, HBA1, GREM1, PCOLCE, ARPC5, GNG12, MORF4L1, H2AJ, TPCN1, ITIH4, AIP, SMARCAD1, DPYD, STOM, ZEB1, PEX14, SHROOM1, MTFR1L, UGCG, ADH1B, PAG1, UCHL3, APOL2, DR1, GNG2, MTX2, PRKAG2, TPD52L2, CDC50A, DNAJB4, NCBP3, SLC44A1, PLSCR4, COX6C, SLC3A2, STOML2, SRPX, CD44, CKAP2
Column: 13287_2020_2123_MOESM10_ESM.xlsx-D3_vs_D0-Gene_Name
Caption: A total of **1**  Additional file 10: Table S1. Details of differentially expressed proteins

Genes (427): DNAJC9, MRPL49, HEBP1, SRP14, CNOT11, CAPNS1, IKBKG, JAGN1, MARCKS, PPIL1, RRAS, PHYHD1, NDUFV2, ARPC3, TEP1, IGF2BP2, CSTB, PSMD14, COL11A2, MBD1, TIPE3, TMEM179B, SERPINH1, S100A16, PRDX6, HIP1, FST, RAB3B, PFDN2, HMGA2, F2, PRDM1, CTSB, UBL4A, STON1, ABHD11, F5, SLC4A7, NDUFA8, MTHFD2, SLC1A5, A2M, MED16, COL1A2, VPS37B, GNG12, VWA5A, COL5A1, OSTF1, S100A13, C1orf198, AK3, NR3C1, ARHGAP18, H1-3, HMGN4, SEC14L2, SYT11, VRK1, DDX21, COX6C, LPP, NOLC1, NDUFB1, DPP7, UROD, AKAP12, ARPC5, BCAT1, BRD9, TUBB3, LPIN1, AKAP13, SQOR, CDC50A, IGFBP3, PPIC, GTF2B, NAF1, ARFIP1, SLC7A1, DCUN1D3, PCOLCE, FAM162A, COL6A1, GREM1, NAPG, CYSTM1, TMOD3, TOMM7, PRPS1, C6orf47, UGCG, SLC38A5, AAMDC, COXFA4, ICAM5, S100A11, YARS1, RBBP4, CDKL3, EMILIN1, DIAPH2, FAS, OXR1, TAX1BP3, DDX24, CCN1, PPT1, RRM1, KCTD12, SH2D4A, PLIN3, LAYN, CPM, B2M, ZYX, PHGDH, DCTN3, NDUFC2, HNRNPDL, SNX9, UBE2N, ATP2B1, FGF2, RECK, CPPED1, VPS72, AHSG, NPC2, TFRC, COX5B, LTBP1, ZFP36L2, GRPEL1, TSSC4, PCMT1, PSMB2, DUT, SLC3A2, VTA1, COX7A2L, MAOA, FLNC, SNAP29, SLC6A6, PXN, TPD52L2, H2AZ1, ABLIM3, LSM7, AIP, SMC4, FCGRT, P4HTM, DLG5, TMT1A, UBQLN2, CCDC80, UGP2, KHSRP, SLC7A5, TAGLN2, CXCL12, RBMX, SSRP1, SORBS2, CIRBP, SNAPIN, PYGB, P4HA1, GPM6B, VPS37A, ACAD8, VPS28, VPS25, LAMTOR1, HNRNPC, HEXB, LAPTM4A, PSMD10, ZNF415, NUCLEOLIN, SRI, ACSL1, RPS12, MTX2, TBCA, TUBA4A, ATG12, FLNB, ATP5PD, TPCN1, MLPH, PHKB, BCL10, KRT72, ECI1, COTL1, LMBRD2, GNG5, CLPP, NDUFV3, HBA1, AXL, HAUS8, COL3A1, SGMS2, NDUFB4, RNF34, GLUL, MME, PLEKHO2, PSME1, GSTK1, FBLN5, TMEM38B, FUS, CLTB, PLPBP, CYB5A, SLC49A4, UFM1, TBC1D20, ITIH4, ITIH3, USP53, FTH1, RBBP9, COMMD10, ENSA, PPA2, MGMT, HSPE1, VTN, NEFM, ITSN1, ADH1B, FBN2, HIP1R, C18orf32, RBPJ, PTGIS, COL1A1, ACY1, MAX, HSPH1, PPP1R12C, MTRES1, AARS1, SPTBN2, FBN1, ETFDH, MFGE8, HMGN2, LRP10, TMPRSS7, MTHFD1L, LIG3, PDCD5, UFC1, SLC29A1, ANXA2, TIMP3, ANKRD31, GLTP, THSD4, COA3, TMEM135, CALU, LPCAT2, MTX1, TYMP, RAP1GDS1, PTGFRN, EZR, LASP1, DAB2, H4C1, ULK3, MRTO4, ALDH1A3, RTRAF, UBA52, AK2, PLA2G7, FKBP4, CD44, LIN7A, HSPA9, EPS8, LGALS3, PLPP3, FDX2, NT5DC1, S100A10, GPX1, GCLM, OSTC, PTGES3, TCEA1, C8orf33, CYP7B1, NDUFA5, LZIC, PCNA, NEXN, P4HA2, HMGB1, ATP5ME, SH3BGRL, PHACTR2, COX7A2, AMPD3, DPYD, ITGB5, GJA1, RRP9, SAMHD1, EEF1E1, COL6A2, SLC4A1AP, NDUFA2, SCAF4, HINT3, TANC2, ASNS, NNMT, PGLS, COX7A1, NUDT15, ALPL, CCBE1, SUPT16H, NAV3, UCHL3, RBM22, COL8A1, GPC1, HNMT, PSAT1, FKBP10, SRSF6, SELENOF, CRYBG1, IGFBP2, MYDGF, PCDHGC3, FKBP5, COX6B1, CACYBP, ANKS1A, NOVA2, UQCRB, RGS19, H1-10, SLC1A4, CST3, VANGL1, BLOC1S1, H2AJ, ELN, TNS2, C8orf82, BOLA2, LYPLA1, NUDCD2, SLC7A11, ABCA6, IST1, MORF4L1, SPR, CCDC59, PLEC, SLC44A1, FIS1, HNRNPAB, DDT, ATOX1, AK4, EIF3F, ERG28, KIF23, JAK1, GBE1, PDLIM4, RPSA, ARHGEF2, ATP5MK, PSAP, PSMD8, ZMYND8, FNTA, GSN, PSME2, CTHRC1, VSTM4, MAP2K3, PTPRS, BAG3, GJC1, HSPG2, NAXE, FBLN1, SH3D19, TJP2, DYNLL1, CARD19, PLPP1, HS1BP3, RCN1, STOML2, SLC16A1, CPD, DYNLRB1, PHB1, NUDT10, COL6A3, RMDN1, ANPEP, PHC3, GUSB, POLR2L, ANXA7, PDLIM1, JCAD, WWC3
Column: 13287_2020_2123_MOESM10_ESM.xlsx-D7_vs_D0-Gene_Name
Caption: A total of **1**  Additional file 10: Table S1. Details of differentially expressed proteins

Genes (780): C5orf15, DRAP1, FARP1, BBS5, ARHGAP18, C1QBP, APOBEC3C, P3H1, SMC4, EEF1E1, COL5A1, SORBS2, TIMP3, CAPRIN1, CD59, PPIC, HEATR3, FST, RTRAF, TGFBR1, OXCT1, SMURF2, ERG28, ABCA6, SMN1, MCM2, UGP2, GABARAPL1, AFAP1L1, ANXA6, MICAL2, PARVB, PPA2, ACAD8, NR3C1, CCS, DHFR, PXN, SLC1A5, H6PD, SERF2, POLE3, FDX2, GBE1, MCCC1, CYB5A, NNMT, CALU, COX7A1, TIAL1, SGSH, PHACTR2, P3H4, WBP1L, TJP2, SOD2, MFGE8, NHLRC3, PROS1, TFPT, ANKS1A, GPD1L, RRM2B, TXNDC9, MIMS2, ADH1B, CPTP, TIPE3, LMBRD2, GLO1, MCM7, NPC2, TMEM106A, S100A16, RANGAP1, COX7A2L, UGDH, SELENBP1, SELENOF, FAM162A, NDUFAB1, AKAP13, SH3PXD2B, PTPRS, CDC50A, KCTD12, MME, MLLT1, KHDC4, VAC14, UBE2I, RPL36A, RPL34, COX4I1, LIG3, PRSS23, CYBRD1, LAMTOR1, TSN, JAGN1, LNPEP, AAMDC, GJA1, LOC102724023, TMEM179B, FBXO3, MAOA, MSH6, PCOLCE, CYP27A1, EIF4B, FEN1, COL1A2, ACAD9, DCTN3, GPHRA, DBT, BCL2L13, FGF2, ALDH16A1, TNFAIP2, TPP1, FKBP1A, FKBP10, NCAPD2, ACVR1, PIK3R2, AXL, AKR1A1, TAX1BP1, LACTB, CARD19, HMGA2, IRF2BP1, PML, SLC3A2, AK2, COL14A1, CDIPT, RMDN1, ANKFY1, OGDH, MACROH2A2, BDH2, TMEM63B, NDFIP1, IKBKG, POLR2M, ZWILCH, MAN1B1, OPA3, TYMP, ITIH4, TM4SF1, PAFAH1B2, STAT6, POLR1D, SH2D4A, CERCAM, RHOC, ARHGAP31, PGRMC2, SLC7A11, GPC1, CSTB, NRDC, HINT2, FAS, GPX1, ALAD, HSD17B11, TMPRSS7, PLIN3, TBCB, HNRNPAB, SGMS2, CD99, UBA52, ATP5MG, GYS1, AGTRAP, DDT, GSN, FMNL3, THSD4, NDUFV3, S100A10, MXRA8, PDLIM4, BOLA2, LPCAT1, ACADSB, APOO, ACAT1, CCDC80, MYOM1, RRP15, FLNB, STOML2, PUM3, OXR1, GPNMB, IK, PSME1, MAGED1, LAMP2, RAP1GDS1, CBLB, RAB31, RHEB, DPP7, TXN2, PTGFRN, KRT72, TRIM47, ARHGAP35, ALDH1L2, ZEB1, SCARB2, PABPC1, NDUFB1, LAMTOR2, PSAT1, EHBP1, PHB1, SNX6, PTPN12, DYNLL1, MED16, LAPTM4A, RAB8B, BCL2L1, RBBP9, ARHGEF2, RABEPK, CYP7B1, BLOC1S1, PGLS, AK4, PCMT1, NOSIP, CD151, ACSL1, CRYZ, OAT, LPP, ENG, TMEM167B, S100A13, SDHD, PDGFRA, SSRP1, SFXN3, SRSF2, GNPDA1, PPIL1, HS1BP3, YIPF5, CD44, GRPEL1, ABLIM3, TMLHE, COL6A1, PSAP, MTRES1, VRK1, HSD17B10, MGST1, RPL24, HNRNPA1, HMGN2, PHGDH, PLCD4, ZDHHC20, RPL18A, SPR, RPL29, RRAS, ATP5IF1, UQCRQ, TMEM14C, IST1, CYSTM1, BAG3, COX6B1, RIMOC1, POLR2E, PSMD14, TULP3, COL6A3, FTSJ1, MCFD2, ALDH5A1, SLC7A5, CAPNS1, P4HA2, HACD2, SUCLG2, MRPL49, P4HTM, SLC7A1, NPEPL1, DDX47, MPI, NOLC1, RPL35, NDUFA2, MLPH, NAGA, TAGLN2, NCEH1, FAH, RPL11, GPM6B, C8orf82, ADAMTS1, RND3, MT-CO1, SERPINH1, LAMB1, PTS, ELN, NID1, NAPG, STOM, SC5D, HNMT, MYOF, MRTO4, PCCB, HNRNPH1, SNTB1, UBE2N, TMEM87B, ARFIP1, PSMB8, TFRC, PHPT1, ARL6, DOCK10, EEF2, ATG12, OSTC, NAF1, JAK1, OR1M1, RPL37A, ACADS, IMMT, CRYBG1, SH3RF1, CPPED1, COMMD5, FBLN1, NQO1, AGL, PGK1, SLC29A1, TMOD3, PRPS1, GPD2, MGAT2, SNX2, CLMP, SMARCAD1, PPAN, DAP, MGST3, CFAP100, SASH1, GUSB, SMARCC1, TMT1A, NDRG1, MMP14, TNS3, ATG5, GREM1, BCS1L, SLC39A13, PAG1, CD47, FBLN5, GNPDA2, PRDX3, VPS37B, OXSR1, MAVS, SSBP1, PARP10, RPL26, DECR1, PDPR, SPATS2L, DAB2, VWA5A, COX6C, ANPEP, C11orf96, REV3L, GRWD1, HMGCL, PFDN2, GNG12, ANP32A, DIAPH2, GUK1, EEF1A1, DDX3X, DHRS7, TSPAN6, NUDCD2, LDHA, COMMD10, EMILIN1, SLC38A5, RFC5, CYB5B, PHC3, CKAP4, MT-ND2, ANXA4, RPL32, OSBPL1A, GSTO1, TTC38, DNAJC9, MPV17, OTUB1, NDUFV2, DDX21, CKAP2, MCM4, JCAD, CCN1, DPYD, NDUFA5, DPYSL2, EDC3, SNX9, ILKAP, MGMT, DLC1, ARPC3, COL18A1, STON1, COA7, HSPH1, MYDGF, AMPD3, SEC14L2, RRM1, GCDH, ICAM1, ARMC10, ZNF706, STK26, FNTA, HSPE1, NDUFS3, EMP2, AOX1, PPFIBP2, COA6, CD82, CST3, SH3D19, RPS20, TANC1, ENY2, FCGRT, SRP19, CLTB, ETFB, HINT3, SCAF11, ATP5PD, NAXE, TUBA4A, MCM3, LZIC, TBCA, COL6A2, CRTAP, SCPEP1, FXR1, OSBPL6, TSPO, CMC2, ITGB5, NDUFC2, TRIP13, HSPA13, SRSF6, AK5, DDAH2, LGALS3, SVIL, PRPF18, LAYN, TXLNA, PGM2L1, HDLBP, IARS2, SRI, SAMHD1, YWHAE, DDAH1, GNS, SNAPIN, SDHA, SLC6A6, TOR1AIP2, SYT11, ATP2B1, NDUFB4, MTX1, RRP9, HIP1R, NCOA4, HSD11B1, HSP90AB1, CPD, ZNF415, DGLUCY, RMC1, TXNRD2, IL17RA, DDR2, HEXB, BCAT1, RAB18, H1-3, HSPG2, C1orf198, RPS16, UQCRB, ASNS, PDE1C, ZYX, FZD1, A2M, FIS1, SLC25A1, ISOC1, ERGIC1, PAIP1, HAUS8, COA3, PAM, PLPP3, CACYBP, TPD52L2, SLK, ECI1, SRPX, ATP5MK, CTSB, PEF1, MTX2, CRIM1, GCLM, LNPK, PRDX6, PRXL2A, COL8A1, ADH5, PSMB2, TBCC, DPYSL4, TIMM13, UBTF, GNG2, MICAL3, YBX1, ACY1, FUS, ITIH3, AQR, MORF4L1, MCM6, ARSA, SQOR, PSME2, SLC35F6, DDX18, FBN1, RAB3B, DCUN1D3, S100A11, COX7A2, COXFA4, MIOS, DDX24, SCAMP3, MOCS1, VPS25, RBM26, SRP14, LAMTOR3, SOD1, HIBADH, MRPL28, LIMA1, MPHOSPH10, AIP, KIF23, CCBE1, ARHGAP22, SPTLC1, SPG21, CNEP1R1, ARPC5, CDK9, PID1, ETFDH, HBA1, TMED5, PYCR1, MAP2K3, SEC61B, CAV1, HADHB, COX5B, PLA2G7, PHKG2, YIPF6, MTARC2, VCAN, RALGPS2, FDFT1, PLBD2, TFG, CXCL12, B2M, PGK2, GLT8D1, ACSS3, SLC4A7, NDUFS6, NDEL1, GAS6, AKAP12, COL3A1, CPM, HMGN4, TOMM7, CTHRC1, RNF149, COL1A1, EZR, BLOC1S3, F2, SDHC, NCBP3, FLNC, FAHD2A, AMOTL1, TANC2, ARHGAP17, ADAM9, GGPS1, SLC44A1, TUBB3, AK3, LTBP1, RAB13, HEBP1, STAM, SH3BGRL, OSTF1, IRS2, UFM1, KIAA1191, VANGL1, DLG5, LPCAT3, ATP5ME, HMGN1, SPPL2B, CYB5R1, ATP5MC1, CYB5R2, MT-CO2, ALDH1A3, KCNK2, SPATA20, UCHL3, MED1, BRD9, APOE, SNX17, TNFAIP8, IGF2BP2, XPR1, PRDX5, ITM2B, LRP10, IGBP1, RABEP1, H2AJ, PDCD5, LYPLA1, HADHA, HNRNPL, GSTK1, GLB1, FMNL2, ITGA8, FECH, TMEM185B, UGCG, SMIM7, CISD1, UBAP2L, SLC25A12, COL11A2, RNF170, SRSF5, PRDM1, NDUFS8, SELENOI, EIF1AX, PGM1, PPP1R12C, DNAJC1, PTGIS, FAU, VTN, PEX11B, SDF4, PHYHD1, GM2A, NEK7, BTF3, MARCKS, EIF1B, NAA50, PLPBP, PES1, AHSG, ATP2B4, FKBP5, PDE5A, RCN1, CCDC59, RPSA, FGB, F5, SMC2, ABCC4, SFT2D2, SUPT16H, PPP2R1A, DTNBP1, SPTBN2, WARS2, GTF2F2, HPCAL1, PGRMC1, IVD, CLPP, GTPBP4, GLTP, CTSA, DBI, RPL26L1, LPCAT2, ISOC2, ANKRD31, APBA1, MRPL53, DNAJB4, TPCN1, ARID5B, MTHFD2, PNPO, RDH13, ANXA7, AARS1
Column: 13287_2020_2123_MOESM10_ESM.xlsx-D14_vs_D0-Gene_Name
Caption: A total of **1**  Additional file 10: Table S1. Details of differentially expressed proteins

Genes (32): S100A11, LAYN, DCBLD1, AMPD3, VSTM4, NUDT10, ICAM1, COL6A1, KRT10, SNAPIN, LRRC8E, COXFA4, LGALS3, KCMF1, CST3, TSSC4, ZEB1, CD99, CDC34, MARCKS, KRT1, FDX2, COL6A2, PDCD4, LMBRD2, COL6A3, SNX30, ABCA6, MTHFS, NKX1-2, TMEM70, HMGA2
Column: 13287_2020_2123_MOESM10_ESM.xlsx-D7_vs_D3-Gene_Name
Caption: A total of **1**  Additional file 10: Table S1. Details of differentially expressed proteins

Genes (233): FAT4, ORAI1, TUBA4A, COX6B1, CTSB, CST3, FZD1, HADHA, NDRG1, B2M, NKX1-2, GSTO1, PGM2L1, RAB13, SP100, TFPT, SERPINH1, GAS6, MIOS, PGK1, BDH2, ZNF415, COL6A3, FBXO3, GPM6B, LAMTOR2, PRDM1, MGST3, DYNLT1, RDH13, CDC34, HADHB, UQCRB, CD59, CA12, LGALS3, TIPE3, C1QBP, SDHC, MARCKS, TMPRSS7, CYBRD1, CYB5R1, GYS1, S100A11, P3H4, MRPS12, PPP1R14B, LMBRD2, NHERF2, MMP2, PDCD5, MTX2, FLNC, MT-ND2, NAF1, NNMT, LDLRAP1, NDUFAB1, CCN1, SDC2, NDUFA5, CD82, LPCAT3, SDHA, DGLUCY, AGTRAP, ANPEP, PPL, TTPAL, TFRC, PLCD4, TPP1, GPD2, SLC61A1, VSTM4, MPC1, RCOR3, DECR1, HINT3, RAB31, DAP, AHSG, PPA2, TSC22D3, NEO1, TSPO, FMNL3, TSC22D1, PLSCR3, NFASC, CMTM6, APOD, THY1, ABCA6, SQOR, HK2, CYB5B, NAB2, KCTD12, LZIC, LAYN, ANP32A, RIMOC1, SLC44A1, NQO1, COXFA4, TTC38, BRD9, EZR, HACD2, SLC12A6, PGRMC1, NCBP2L, CAPNS1, SLC35F6, CD99, TGFBR2, FDX2, EIF1B, ATP6V1C1, GGPS1, RCN1, PLPP3, H2AJ, SIAE, CMC1, MIMS2, ADH1B, H6PD, ATP5MK, RAB3B, SLC16A3, ACSL1, UFM1, LNPK, TLR3, PDE5A, LAMTOR3, PTGIS, ARHGAP31, PLCL1, BBS5, ATP5PD, PHACTR2, TUBB3, KCMF1, COX7A2L, PDPR, HMGCL, PGM1, EFNB1, HMGA2, TULP3, PDLIM4, MYOM1, COMMD5, HINT2, IGF1R, EARS2, AKAP12, TYMP, HPCAL1, PGK2, NUP62, AK2, TSPAN6, RMC1, EMP2, IL6ST, AP1S2, LACTB, SDHD, PSME1, DNAJC9, ACAD8, EGLN1, SNAPIN, AK4, MPV17, SSB, IFIH1, AK3, TXN2, MAOA, CYP7B1, ACTG1, MTARC2, AMPD3, USP53, FLNB, GBE1, ENOSF1, SMG7, GCNT1, GLUL, ACSS3, PDE1C, DIAPH3, WBP1L, REV3L, CHAF1B, MT-CO1, NDUFS8, TIMP1, FBN1, GTF2E2, CREBBP, COL6A2, COL6A1, COX7C, HBA1, TMT1A, MCFD2, GABARAPL1, NDUFV3, ICAM1, OPA3, RRM2B, PROS1, C11orf96, PSAP, SH2D4A, ACVR1, CFAP100, RBMS2, TF, DBI, CARD19, ANKRD31, GALNT10, DHCR24, ABLIM3
Column: 13287_2020_2123_MOESM10_ESM.xlsx-D14_vs_D3-Gene_Name
Caption: A total of **1**  Additional file 10: Table S1. Details of differentially expressed proteins

Genes (88): TSPAN6, SPPL2B, AK3, HMGA2, TRABD, FGGY, PDPR, UNC119B, TAPBPL, CD82, REV3L, ACSL1, CFAP100, LGALS3BP, CYBRD1, GABARAPL1, FDFT1, PLSCR3, C4A, CBLB, TUBAL3, MGST3, SC5D, TSPO, C1QBP, MRPS12, FADS2, ANPEP, GLUL, RAB3B, TXN2, CKM, PLCL1, TSSC4, ACVR1, EIF1B, ATP5MC1, PHLDA2, TEX2, CAPNS1, ACSS3, PSAP, SMG7, BRD9, MT-CO1, SLFN11, POLR2H, SCARB2, APOE, TYMP, ANKRD31, FBN1, EGLN1, LNPK, RRM2B, RIMOC1, TNFAIP8, SLC12A6, ZEB1, ARL6, LPCAT3, TAMM41, AHSG, GALNT10, SLC35F6, HPCAL1, RPS27, CYP7B1, DAP, IDUA, NPC2, TFPT, PSME1, RBM3, MCFD2, SPG7, SPAG8, MPV17, RNF149, SP100, PLXNA1, TMPRSS7, CCDC92, MT-ND2, RABAC1, AMPD3, HMGCS1, CYP51A1
Column: 13287_2020_2123_MOESM10_ESM.xlsx-D14_vs_D7-Gene_Name
Caption: A total of **1**  Additional file 10: Table S1. Details of differentially expressed proteins

Genes (1020): LAMTOR2, LYPLA1, DYNLT1, PPA2, UBE2N, FAHD2A, EEF2, NDRG1, SLC44A1, PCDHGC3, DPYSL4, AK5, KRT1, PTGFRN, SPG7, MCM4, SEC61B, HINT2, PSME2, PHB1, FBLN1, GTPBP4, DYNLL1, GSTO1, SGSH, CTSA, PRSS23, HBA1, ENOSF1, PYCR1, DAAM2, UGDH, PAG1, UROD, P4HTM, NDUFS6, S100A10, EHBP1, HNRNPDL, BCL10, CCDC59, SPATA20, SELENBP1, XPR1, IMMT, BAG3, NCEH1, CD82, THSD4, BDH2, RIMOC1, ALDH1L2, GBE1, PSME1, PLA2G7, SMC4, PES1, EFNB1, COL8A1, PARP10, CISD1, COMMD5, SLC35F6, H6PD, HSD11B1, FAU, MGST1, TUBB3, S100A11, UQCRB, MYDGF, FLNC, TNS3, SDHD, SRSF2, PID1, SCAF4, NUP62, LACTB, PCNA, FST, CPM, VTN, OPA3, H1-10, SUCLG2, VWA5A, ANXA6, MOCS1, PLIN3, ASNS, HSPA13, HNRNPC, PGK2, NT5DC3, CXCL12, CYB5R2, MMP2, ITGB5, MCM7, WARS2, STON1, CNOT11, TMEM115, PRDX5, GCDH, SPTBN2, COL3A1, P3H1, LDHA, KCTD12, TPD52L2, PLPBP, CLMP, ATRN, TAX1BP3, PNPO, OR1M1, POLR2M, SASH1, EMP2, VCAN, TSSC4, BOLA2, DECR1, BRD9, CYBRD1, NDUFC2, ATG12, ZMYND8, SCAF11, C18orf32, SH3D19, ARHGAP17, SMARCC1, CYP27A1, GPC1, DCBLD1, SAMHD1, NDUFA2, IRF2BP1, SCPEP1, UCHL3, STOM, EARS2, LPCAT3, RCN1, MICAL2, AAMDC, NPEPL1, COTL1, SLC7A11, SLC38A5, PRDM1, FBLN5, ACAD9, ADAM9, HEXB, ACTG1, ILKAP, HSPG2, SYT11, ANKS1A, TMLHE, ANXA2, PROS1, ABCA6, ADH5, OXR1, ITIH3, MCM2, RAB18, ITSN1, TMEM87B, ARMC10, COX4I1, HMGCL, TPCN1, TRABD, VANGL1, PSMD8, IGFBP3, NID2, PEF1, DPP7, GPD1L, PLBD2, PPP1R14B, NDUFS3, UFC1, PABPC1, BTF3, GAS1, GPX1, SLC1A4, DDX24, UBA52, VPS37A, C6orf47, SRP14, STAM, MIMS2, ARPC5, SLC49A4, ZCRB1, RPL24, COL11A2, SMIM12, RFC5, SCAMP3, UGCG, MTX2, SLC4A7, IVD, TMEM14C, PML, ITIH4, GTF2E2, PHKG2, ARPC3, TMEM167B, ZWILCH, FADS2, S100A16, ENAH, MCCC1, CYB5R1, YIPF6, AK4, OSTC, RANGAP1, CYB5B, ACY1, MCFD2, IDUA, ABLIM3, FTSJ1, C1orf198, TXNRD2, PPP1R13L, COX7C, HSPA9, ABCC4, KIF12, GNG5, FECH, FGB, NID1, CMTM6, TSPO, STOML2, PSMD10, SERPINH1, YBX1, SLC7A5, DLC1, FIS1, SLC25A1, SDF4, MTX1, DHRS7, GUK1, MRTO4, RABEPK, PLSCR4, PPIL1, CD59, GLO1, GCLM, DTNBP1, SLC4A1AP, PSAT1, LAMP2, PHC3, LAMTOR1, TIPE3, PLSCR3, AGTRAP, RNF149, MPST, ATOX1, RBBP9, PGM1, LSM7, KRT72, NAA50, ACSL1, PLXNA1, C4A, HIBADH, MORF4L1, CLPP, LAMB1, NHERF2, UNC119B, RAB3B, NKX1-2, TBCA, UBQLN2, COL1A1, CPPED1, HPCAL1, GTF2B, TXN2, CLTB, NCAPD2, HSD17B11, ITGA8, FAT4, TM4SF1, OAT, IL6ST, POLR2L, RPL11, SRI, PDCD4, APOBEC3C, SRP19, MICAL3, PCCB, SQOR, HNRNPH1, WWC3, LPCAT1, TUBA4A, TAGLN2, SSBP1, DHFR, DPYSL2, SPATS2L, GLUL, MTRES1, CREBBP, C5orf15, PRPS1, CDIPT, EZR, MED1, ADAMTS1, ETFDH, APBA1, TF, COX6C, GGPS1, HMGCS1, PTGIS, BOD1L1, TRIP13, EDC3, MACROH2A2, TRMT112, GNG2, ZNF415, MSH6, PLPP1, PLEC, JAK1, HLA-E, MRPL49, AQR, APOE, ACADS, CPTP, UFM1, RRAS, OTUB1, AK3, FUS, RAB31, ARHGAP31, IGF2BP2, GPHRA, DUT, NUDT15, KCMF1, ALAD, MTARC2, TANC1, SMURF2, CYSTM1, FAM162A, EMILIN1, DDX3X, VPS28, TMEM106A, VPS72, PIK3R2, MMP14, TBCC, RPL32, KRT10, COL6A2, SLC25A12, AMOTL1, MAGED1, SLC1A5, NDUFA5, CIRBP, SRPX, ZEB1, LAYN, EIF1AX, RDH13, GNPDA1, ATP5ME, DDAH2, ANXA4, SMN1, RPS16, ALCAM, ICAM5, FBN2, USP53, CBLB, NDUFB1, ITM2B, CYP7B1, RPL26, SDHA, SH3BGRL, TMEM179B, TSC22D3, TNS2, TMPRSS7, ATP5MG, ATP6V1C1, ALPL, CD151, BCL2L13, SLC12A6, TEX2, FNTA, UBL4A, PSMD14, COL6A1, PTGES3, RECK, ANXA7, TAPBPL, CKM, TIMP3, DR1, AKR1A1, ETFB, APOL2, TSPAN6, YIPF5, PAIP1, MAVS, ATG5, RMC1, IK, ACADSB, TTC38, NCBP3, RRP15, KHDC4, GUSB, ANPEP, DIAPH2, KIF23, PPL, HEATR3, POLR2H, ORAI1, ANKFY1, HINT3, ARHGAP22, CSTB, MTA2, MBD1, NDUFA8, DNAJB4, NCOA4, RPS27, SLC16A1, MGAT2, SORBS2, SNAPIN, PDLIM4, GREM1, P4HA1, RPS12, CCDC92, HMGN4, HSPH1, TUT7, MPI, HMGA2, VAC14, S100A13, PPP1R12C, SNX9, NDEL1, AXL, HNRNPA1, SVIL, P3H4, C8orf33, FRMPD1, FOXO3, HDLBP, NAXE, MT-CO2, NAPG, COX5B, LPIN1, HMGB1, YARS1, TTPAL, VRK1, NNMT, C8orf82, AIP, SH3PXD2B, ZFP36L2, CALU, CCBE1, H2AZ1, TANC2, ATP5MK, GRPEL1, SDC2, PTS, MT-ND2, PMM1, RRM2B, ITGA11, UBAP2L, GPD2, SNX2, TFPT, ECI1, PDE1C, ATP5MC1, DDT, CD99, NDUFAB1, LMBRD2, PRDX6, AKAP13, COA3, ATP5PD, NRDC, IGBP1, EPS8, CCN1, TIMP1, OXSR1, COX7A2L, RHOC, TULP3, PDGFRA, HSPE1, SPPL2B, STK26, DDX18, POLE3, PARVB, PHGDH, PLCL1, GPC6, AFAP1L1, TMOD3, DAP, FGGY, RAB4B, OSBPL1A, UTP11, JCAD, SMIM7, RPS20, PSMB8, IFIH1, NAB2, COA6, SELENOF, ACVR1, VTA1, F2, HMGN2, CPD, SSRP1, SLC29A1, DYNLRB1, ICAM1, AOX1, PGRMC2, LPCAT2, RAB8B, COL1A2, TEP1, SNX30, SLC61A1, EEF1A1, FDX2, NFASC, MT-CO1, SLK, NEO1, TMEM63B, CRYZ, PSMB2, ACSS3, ARHGAP18, AHSG, CAPRIN1, RBMS2, NUCLEOLIN, HNMT, MPHOSPH10, MTHFD2, GLT8D1, RHOBTB3, MFGE8, TMEM135, KIAA1191, NOSIP, SCARB2, PRDX3, SFT2D2, MAP2K3, PYGB, SC5D, TRMT1L, HSP90AB1, SELENOI, TPP1, RPL29, DGLUCY, NT5DC1, TFRC, HADHB, RAP1GDS1, FARP1, TMEM70, F5, ERGIC1, TMEM185B, LIN7A, RCOR3, RBPJ, ZYX, SPTLC1, JAGN1, TBCB, ARHGAP35, NDFIP1, DLG5, DHCR24, R3HCC1, B2M, SOD1, POLR2E, PHLDA2, FTH1, GPM6B, LTBP1, PPFIBP2, GCNT1, ERG28, FGF2, DNAJC9, LNPK, SNTB1, GALNT10, FKBP10, SRSF5, CCS, AARS1, PDPR, ALDH5A1, NAF1, SMG7, NCBP2L, FXR1, TAX1BP1, HS1BP3, MAX, IRS2, PTPRS, ABHD11, TXLNA, TBC1D20, GYS1, PRKAG2, GLB1, COXFA4, DCUN1D3, ACAD8, GLTP, NEK7, ELN, CDK9, SERF2, MPV17, FMNL2, PSAP, AP1S2, PEX11B, ANP32A, IL17RA, SHROOM1, RRM1, HK2, TGFBR1, HADHA, RHEB, ENY2, PGLS, NQO1, HACD2, CKAP4, VPS37B, PTPN12, LGALS3BP, MLPH, SH2D4A, RND3, SFXN3, PRPF18, GNS, HAUS8, ATP5IF1, TSC22D1, NHLRC3, CYP51A1, CRIM1, DCTN3, NUDT10, RCBTB1, OSBPL6, TOR1AIP2, GSTK1, CMC1, LPP, STAT6, CFAP100, HMGN1, POLR1D, AK2, GRWD1, FMNL3, SPAG8, PPIC, COX7A1, SEC14L2, UBE2I, PDLIM1, LGALS3, RPL34, TRIM47, CAV1, RGS19, GTF2F2, TUBAL3, C1QBP, RTRAF, ARHGEF2, SSB, NR3C1, CD44, TFG, DDX47, RMDN1, TRIM56, PEX14, COL6A3, KCNK2, SPR, MTHFD1L, SLC16A3, TNFAIP2, CARD19, CACYBP, ARFIP1, FLNB, GABARAPL1, COA7, TCEA1, PLEKHO2, MPC1, IARS2, HSD17B10, ALDH1A3, VPS25, TNFAIP8, AKAP12, RRP9, MRPL53, RBM3, SLFN11, IKBKG, MAN1B1, AGL, NAGA, PHKB, BCL2L1, BCS1L, COL11A1, KRT9, NDUFS8, FZD1, DBI, TLR3, GM2A, DBT, SIAE, NOVA2, TSN, MCM6, P4HA2, TAMM41, PLCD4, FKBP1A, FBXO3, GAS6, REV3L, COL14A1, PPAN, ADH1B, COL18A1, COX6B1, PPP2R1A, RAB13, IGFBP2, MCM3, SMARCAD1, PDCD5, TIMM13, PFDN2, PGK1, CYB5A, ATP2B1, OGDH, CD47, LASP1, CDC34, LIMA1, H4C1, EIF3F, RABEP1, BCAT1, NDUFV3, COL5A1, APOO, MED16, SLC39A13, C11orf96, CDKL3, UGP2, RPSA, BLOC1S1, FEN1, YWHAE, ALDH16A1, PAFAH1B2, LZIC, DPYD, SOD2, UQCRQ, LRRC8E, LNPEP, ATP2B4, FBN1, CNEP1R1, RPL37A, CRYBG1, GSN, CKAP2, CA12, NAV3, PUM3, PGM2L1, ACAT1, ARSA, MLLT1, TXNDC9, PDE5A, RPL18A, DOCK10, APOD, FAH, PLPP3, PAM, GJC1, EEF1E1, SLC3A2, NDUFV2, COMMD10, ZNF706, SMC2, THY1, IGF1R, MYOF, TIAL1, RNF170, EGLN1, PHPT1, TOMM7, ARID5B, LDLRAP1, MXRA8, RPL35, RPL36A, ARL6, ANKRD31, SGMS2, DIAPH3, KHSRP, CMC2, LIG3, FAS, PPT1, PXN, HNRNPAB, LAMTOR3, RBM22, EIF1B, PCOLCE, MARCKS, ULK3, NPC2, HIP1R, LAPTM4A, CTSB, CTHRC1, UBTF, SDHC, PRXL2A, SNX17, A2M, HEBP1, MTHFS, CDC50A, GNG12, HNRNPL, SRSF6, VSTM4, NDUFB4, RBM26, MGMT, DNAJA1, H2AJ, LTF, OSTF1, NEFM, PCMT1, DDX21, BLOC1S3, TMT1A, MIOS, PHACTR2, DNAJC1, FKBP4, DDR2, SNAP29, DAB2, MYOM1, EIF4B, TYMP, MAOA, H1-3, LRP10, RNF34, RBMX, DRAP1, NEXN, CRTAP, TMED5, COX7A2, MGST3, OXCT1, SLC6A6, BBS5, WBP1L, MFAP3, ENG, RBBP4, RABAC1, CST3, MRPL28, RALGPS2, GPNMB, MTFR1L, GJA1, FDFT1, CERCAM, CAPNS1, FCGRT, ISOC1, DDAH1, SUPT16H, PHYHD1, ZDHHC20, SH3RF1, IST1, TMEM38B, HIP1, SNX6, TGFBR2, GABPA, SLC7A1, MME, CHAF1B, SP100, GNPDA2, ISOC2, MRPS12, FKBP5, PGRMC1, RPL26L1, NUDCD2, TJP2, LOC102724023, SPG21, ENSA, CCDC80, NOLC1, AMPD3
Column: 13287_2020_2123_MOESM10_ESM.xlsx-all-Unnamed_2
Caption: A total of **1**  Additional file 10: Table S1. Details of differentially expressed proteins

Genes (31): GREM1, COL1A2, MMP14, FBN2, COL6A1, FST, PDGFRA, ZEB1, CAV1, GPC1, HMGA2, FLNB, CTHRC1, CCN1, ACVR1, P3H4, IGFBP3, P3H1, SH3PXD2B, FBN1, GJA1, COL1A1, AKAP13, ANXA2, TGFBR1, COL3A1, AHSG, FZD1, SERPINH1, ALPL, GPM6B
Column: 13287_2020_Article_2123.nxml--Gene_name
Caption: A total of **1**  Osteogenesis-related proteins with differential expressions in the TMT proteomicsAKAP13ANXA2FBN2ACVR1AHSGCCN1COL1A1COL1A2COL3A1CTHRC1FLNBFSTGJA1GPC1GREM1MMP14P3H1P3H4PDGFRASERPINH1TGFBR1ZEB1CAV1FZD1IGFBP3SH3PXD2BALPLCOL6A1FBN1GPM6BHMGA2

Paper: PMC7860046
